Paper: PMC9715630 (part 2 of 3)
Source: Rummagene, which extracts columns of genes from supplementary tables. Genes are given as human symbols even where the study used another organism, and not in the table's order.

Column: 42003_2022_4255_MOESM4_ESM.xlsx-Supplementary_Table_7-Supplementary_Table_7_Marker_genes_of_3_myeloid_sub-clusters
Caption: The publicly available datasets (GSE**1**)  Supplementary Data 1
Genes (1574): A2M, ABCA1, ABCA6, ABHD12, ABHD5, ABI3, ABL2, ACCS, ACOT13, ACSL3, ACTB, ACTG1, ACTN1, ADAM17, ADAM19, ADAM28, ADAM8, ADAM9, ADAP2, ADD1, ADD3, ADGRE2, ADGRE5, ADM, ADRB2, AFDN, AGFG1, AGO2, AGTPBP1, AGTRAP, AHCTF1, AHI1, AHNAK, AIF1, AIG1, AIM2, AK6, AKR1B1, ALCAM, ALDH1A1, ALDH2, ALG13, ALOX5AP, AMD1, AMPD2, ANKH, ANKRD11, ANKRD12, ANKRD22, ANKRD28, ANKRD36B, ANKRD37, ANKS1A, ANPEP, ANXA1, ANXA2, ANXA4, AOAH, AP1B1, AP1S2, AP2A2, AP3D1, APBB3, APLP2, APOBEC3A, APOBEC3B, APOC1, APOE, APOL6, APP, AQP9, ARAP2, ARB2A, AREG, ARG2, ARHGAP10, ARHGAP12, ARHGAP18, ARHGAP21, ARHGAP24, ARID4A, ARID5A, ARID5B, ARL4A, ARL4C, ARL5B, ARRDC3, ARRDC4, ASGR1, ASGR2, ASPH, ATAD2B, ATF3, ATF5, ATF6, ATF7IP, ATF7IP2, ATG14, ATOH8, ATP13A3, ATP1A1, ATP1B1, ATP1B3, ATP2A2, ATP8B4, AURKA, AVPI1, AXL, AZI2, B2M, B3GNT2, B3GNT5, B4GALT5, BACE1, BACH1, BATF3, BAZ2B, BBC3, BBX, BCAS2, BCAT1, BCL11A, BCL2, BCL2A1, BCL2L11, BCL3, BDH2, BDP1, BEX3, BEX4, BHLHE40, BHLHE41, BID, BIN1, BIRC3, BLNK, BLTP1, BLTP3A, BLVRB, BMP2K, BMPR2, BNC2, BNIP3, BNIP3L, BORCS5, BRCA2, BRD1, BRWD1, BST1, BTAF1, BTBD7, BTD, BTG1, BTG2, BTG3, C11orf21, C12orf57, C17orf107, C19orf38, C1QA, C1QB, C1QC, C1orf162, C1orf35, C1orf54, C2, C20orf96, C3, C3AR1, C5AR1, C5AR2, CACNA2D3, CALCRL, CALHM6, CALR, CALU, CAPG, CARD16, CARS2, CASP9, CAVIN2, CBX6, CCDC112, CCDC14, CCDC144A, CCDC152, CCDC170, CCDC174, CCDC18, CCDC186, CCDC59, CCDC69, CCDC71L, CCDC88A, CCL2, CCL3, CCL3L1, CCL4, CCL4L2, CCL8, CCND1, CCND2, CCNH, CCNL1, CCR1, CCR2, CCRL2, CD101, CD109, CD14, CD151, CD163, CD163L1, CD1C, CD1D, CD209, CD28, CD2AP, CD300E, CD300LB, CD36, CD37, CD38, CD4, CD40, CD44, CD48, CD52, CD55, CD59, CD63, CD69, CD7, CD72, CD74, CD81, CD82, CD83, CD84, CD86, CD9, CD93, CD99, CDA, CDC25B, CDC42EP2, CDC42EP3, CDCP1, CDIP1, CDK11B, CDK12, CDK6, CDKN1A, CDKN1C, CDKN2AIP, CDKN2D, CEBPB, CEBPD, CEBPZ, CELF1, CEMIP2, CENPC, CEP63, CEP85L, CES1, CFAP20, CFAP97, CFD, CFH, CFL2, CFP, CH25H, CHCHD6, CHD1, CHD2, CHD9, CHML, CHMP1B, CHN2, CHST12, CHST15, CHSY1, CIITA, CIRSR, CISH, CITED2, CKAP2, CKAP4, CKLF, CKS2, CLDN1, CLEC10A, CLEC11A, CLEC12A, CLEC2B, CLEC2D, CLEC4D, CLEC4E, CLEC5A, CLEC7A, CLIC2, CLK1, CLTC, CMKLR1, CMTR2, CNIH4, CNP, CNRIP1, CNTLN, COA6, COQ7, CORO1A, CORO1C, COTL1, CPEB2, CPM, CPPED1, CPVL, CR1, CREB5, CREG1, CREM, CRIP1, CRISPLD2, CSAD, CSF1R, CSF2RA, CSF3R, CST3, CST7, CSTA, CSTB, CTDSP1, CTSB, CTSC, CTSD, CTSL, CTSS, CTSZ, CTTNBP2, CWF19L2, CX3CR1, CXCL1, CXCL12, CXCL16, CXCL2, CXCL3, CXCL8, CXCR4, CXXC5, CYB5D2, CYBB, CYBRD1, CYCS, CYP1B1, CYP20A1, CYP27A1, CYSLTR1, CYSLTR2, CYSTM1, CYTIP, DAAM1, DAB2, DAPK1, DAPP1, DBI, DCAF16, DDAH2, DDHD1, DDIT3, DDIT4, DDX17, DDX3X, DDX3Y, DDX60L, DENND10, DENND4A, DGKE, DHRS3, DHRS9, DHX29, DIAPH1, DICER1, DIPK2A, DMXL2, DNAJA1, DNAJA4, DNAJB1, DNAJB4, DNAJB9, DNASE2, DNMT1, DPAGT1, DPH3, DRAM1, DRC8, DRC9, DSC2, DST, DSTN, DTNA, DTNBP1, DUSP1, DUSP2, DUSP4, DUSP5, DYNC1H1, DYNLT3, EBI3, ECE1, ECHDC2, EEF1A1, EEF1AKMT2, EFCAB13, EGR1, EGR2, EGR3, EHD1, EIF1AY, EIF2AK2, EIF4A2, EIF4A3, EIF5B, ELOVL1, EMB, EMP1, EMP2, EMP3, ENG, ENO1, ENPP2, EPB41L2, EPB41L3, EPC1, EPHX1, EPS8, EPSTI1, EREG, ERLEC1, ERMARD, ERN1, ERO1A, ERO1B, ESCO1, ESF1, ETS2, ETV5, EVI2A, EVL, EXOSC10, EXOSC4, EXTL2, EZR, F13A1, F5, FABP5, FADS1, FAH, FAM107B, FAM110B, FAM133B, FAM162A, FAM20A, FAM20C, FAM217B, FAM241A, FAM53C, FARP1, FAXDC2, FBP1, FBXL5, FBXO25, FCER1A, FCGBP, FCGR1A, FCGR2A, FCGR2B, FCGR3A, FCGRT, FCHO2, FCHSD2, FCN1, FDX1, FFAR3, FGL2, FGR, FHIT, FILIP1L, FKBP2, FKBP5, FKBP9, FLNA, FLT1, FMN1, FMNL2, FN1, FNDC3B, FNIP2, FOLR2, FOLR3, FOS, FOSL2, FOXP1, FPR1, FPR2, FPR3, FRAT2, FRMD4A, FRMD4B, FSTL3, FTH1, FTL, FUCA1, FUT7, FYB1, FYN, FZD1, G0S2, GABARAPL1, GADD45B, GADD45G, GAL3ST4, GAPDH, GAPT, GAS2L3, GAS6, GASK1B, GATAD1, GATM, GBE1, GBP1, GBP2, GBP3, GBP4, GBP5, GCA, GCH1, GCHFR, GCLM, GFRA2, GIMAP1, GIMAP4, GIMAP7, GK, GK5, GKAP1, GLA, GLCE, GLIPR2, GLIS3, GLMN, GLRX, GLT1D1, GLUL, GM2A, GMPR, GNG12, GNL2, GNL3, GOLGA1, GOLGA4, GOLIM4, GOLM1, GPAT3, GPATCH11, GPBAR1, GPCPD1, GPNMB, GPR155, GPR183, GPR34, GPR42, GPR84, GPX3, GSN, GTF2B, GYPC, GZF1, H1-0, H1-10, H1-2, H2AZ1, H3-3A, H3-3B, H4C3, HAGHL, HAPLN3, HAS1, HAVCR2, HBEGF, HCAR2, HCAR3, HDAC9, HEATR5B, HECTD2, HERPUD1, HES1, HES4, HFE, HGF, HIC1, HIF1A, HIPK2, HIVEP3, HLA-B, HLA-DMA, HLA-DMB, HLA-DOA, HLA-DPA1, HLA-DPB1, HLA-DQA1, HLA-DQA2, HLA-DQB1, HLA-DQB2, HLA-DRA, HLA-DRB1, HLA-DRB5, HLX, HMGB2, HMGB3, HMGN5, HMOX1, HNRNPU, HOOK2, HOXB7, HP, HPGDS, HPS5, HPSE, HRH1, HRH2, HSD3B7, HSP90AA1, HSP90AB1, HSP90B1, HSPA1A, HSPA1B, HSPA6, HSPA8, HSPB1, HSPD1, HSPE1, HSPH1, HTRA1, IBA57, ICA1, ICAM1, ICAM3, ID2, ID3, IDH1, IDI1, IDUA, IER2, IER3, IER5, IER5L, IFI27, IFI30, IFI35, IFI44, IFI44L, IFI6, IFIT1, IFIT2, IFITM2, IFITM3, IFNGR1, IFRD1, IFT74, IGF1, IGFBP4, IGFBP7, IGSF21, IGSF6, IKZF1, IL10, IL17RA, IL18, IL18BP, IL1B, IL1R2, IL1RN, IL2RA, IL4I1, IL6R, IL6ST, ING1, ING2, INSIG1, IP6K2, IPCEF1, IQGAP2, IRAK3, IRF1, IRF8, ISG20, ITGA4, ITGA6, ITGAE, ITGAL, ITGAV, ITGAX, ITGB1, ITM2B, ITM2C, ITPR2, ITPRIPL2, ITSN1, ITSN2, JAML, JDP2, JMJD1C, JUN, JUNB, KCNJ2, KCNMA1, KCNMB1, KCTD12, KDM5A, KDM6B, KIAA0586, KIF22, KIN, KLF2, KLF3, KLF4, KLF6, KMT2A, KMT2C, KMT5A, KPNA2, KRCC1, KYNU, LACC1, LAG3, LAIR1, LAP3, LCOR, LDHA, LDLR, LDLRAD4, LFNG, LGALS1, LGALS2, LGALS3, LGALS3BP, LGMN, LHFPL2, LILRA1, LILRA2, LILRA5, LILRB1, LILRB2, LILRB4, LILRB5, LIMA1, LIMD2, LIMS1, LIPA, LIPN, LITAF, LMAN1, LMBR1L, LMNA, LMNB1, LNPEP, LPAR6, LPCAT2, LPP, LRG1, LRIF1, LRP1, LRRC75A, LRRCC1, LRRFIP1, LRRK2, LSM6, LSP1, LST1, LTA4H, LTB, LTB4R, LTBP3, LTBP4, LTC4S, LUM, LUZP1, LXN, LY6E, LY86, LYAR, LYST, LYZ, MACF1, MAD2L2, MAF, MAFB, MAFF, MAMDC2, MAML2, MAN1A1, MANF, MAP1LC3A, MAP2K3, MAP3K20, MAP3K8, MAP4K1, MAP4K4, MAP7D3, MAPK6, MAPKAPK3, MARCKS, MARCKSL1, MARCO, MAT2A, MBIP, MBNL1, MCEMP1, MCOLN1, MCTP2, ME1, ME2, MEF2C, MEFV, MERTK, METRNL, METTL15, METTL21A, METTL9, MGAT4A, MGLL, MGST1, MID1IP1, MIDEAS, MIER1, MIF, MIS18BP1, MITD1, MITF, MLKL, MLLT11, MLXIP, MMP19, MMP2, MMP9, MNDA, MOB3A, MPHOSPH10, MPHOSPH8, MPP7, MRAS, MRC1, MRNIP, MRPL10, MRPS10, MRPS6, MS4A4A, MS4A6A, MS4A7, MSR1, MSRB1, MT-ATP8, MT-CO1, MT-CO2, MT-CO3, MT-CYB, MT-ND1, MT-ND2, MT-ND3, MT-ND4, MT-ND5, MT1F, MT1X, MT2A, MTHFR, MTMR11, MTSS1, MX1, MX2, MXD1, MYADM, MYCBP2, MYLIP, MYO1E, MYO1G, MYO5A, MYOF, N4BP2L1, NAA50, NABP1, NAF1, NAMPT, NAP1L1, NAV2, NBL1, NCEH1, NCF1, NCF2, NCOA7, NDEL1, NDRG1, NDUFAF2, NEDD9, NET1, NEU1, NFAM1, NFATC2, NFE2, NFE2L2, NFIA, NFIL3, NFKB1, NFKBIA, NFKBID, NFKBIE, NFKBIZ, NHLRC2, NIBAN1, NIBAN2, NIFK, NIN, NISCH, NLRP1, NLRP12, NLRP3, NMRK1, NOD2, NOTCH2, NPL, NR1D2, NR4A1, NR4A2, NR4A3, NRARP, NRG1, NRGN, NRP1, NRP2, NT5C3A, NT5DC1, NTAN1, NTHL1, NUCB2, NUDT4, NUFIP2, NUP155, NUP214, NUPR1, OAS1, OAS2, OASL, OAT, ODC1, OFD1, OGFRL1, OGT, OLFM1, OLFML2B, OLR1, OSBPL1A, OSBPL3, OSBPL8, OSGEPL1, OSM, OTUD1, OXLD1, OXR1, OXSR1, P2RX7, P2RY13, P3H2, P4HA1, PACS2, PAG1, PAK1IP1, PALD1, PALLD, PARP14, PARP9, PAXBP1, PCDH12, PCF11, PCNX4, PCSK5, PDCD4, PDCL3, PDE4A, PDE4B, PDE4D, PDGFA, PDGFB, PDGFC, PDIA4, PDIA6, PDLIM5, PEBP1, PECAM1, PELI1, PELI2, PELO, PEPD, PER3, PFKFB2, PFKFB3, PGGHG, PGK1, PGRMC1, PHACTR1, PHACTR2, PHF14, PHF20L1, PHLDA1, PHLDA2, PHTF1, PHTF2, PI4K2A, PID1, PIGH, PIK3IP1, PIK3R1, PIM1, PIM3, PKM, PLA1A, PLA2G7, PLAAT3, PLAAT4, PLAC8, PLAGL1, PLAGL2, PLAU, PLAUR, PLBD1, PLCB1, PLCG2, PLD3, PLD4, PLEC, PLEK, PLEK2, PLEKHA5, PLEKHO1, PLIN2, PLK2, PLK3, PLP2, PLPP1, PLPPR2, PLTP, PLXDC2, PLXNC1, PMAIP1, PMP22, PNISR, PNP, PNRC1, POLB, POLR1F, POLR1H, POU2F2, PPA1, PPARD, PPARG, PPIC, PPIF, PPM1K, PPM1N, PPP1R10, PPP1R14B, PPP1R15A, PPP1R15B, PPP1R3B, PPP4R3A, PRDM1, PRDM8, PRDX1, PRDX2, PRDX4, PRIM1, PRKAG2, PRKAR2B, PRKCB, PRKX, PRLR, PRMT9, PRNP, PROK2, PRP4K, PRPS2, PRR5, PRRG4, PRUNE2, PRXL2A, PSMB9, PSME2, PSTPIP2, PTAFR, PTGER2, PTGER4, PTGIR, PTGS2, PTMA, PTMS, PTPN1, PTPN7, PTPRE, PTX3, PUM3, PURA, PXDC1, PXN, PYGL, QPCT, QSOX1, RAB11FIP1, RAB13, RAB20, RAB27A, RAB3D, RAB7B, RABEP1, RABGAP1L, RABGEF1, RAC2, RAD51C, RALA, RALGPS2, RANBP2, RAPGEF1, RASGEF1B, RASGRP2, RASL11A, RASSF4, RASSF8, RB1, RB1CC1, RBM25, RBM28, RBM33, RBM5, RBM6, RBP7, RCAN1, RCBTB2, RDX, REL, RETN, REV3L, REXO2, RFC1, RFLNB, RGCC, RGL1, RGS1, RGS10, RGS12, RGS16, RGS18, RGS2, RHOB, RHOBTB3, RHOC, RHOH, RHOQ, RHOU, RILPL2, RIN2, RIPK2, RIPOR2, RLF, RMND1, RNASE1, RNASE2, RNASE6, RNASET2, RNF14, RNF144B, RNF145, RNF150, RNF170, RNF19A, RNF19B, RNF213, RNF217, RNF24, RNPC3, RPL10, RPL28, RPL32, RPL34, RPL39, RPLP1, RPS12, RPS19, RPS2, RPS27L, RPS4Y1, RPS8, RRM2B, RRP1, RRP12, RRP15, RSRC2, RSRP1, RUFY3, RUNX1, RUNX3, RWDD1, S100A10, S100A11, S100A12, S100A4, S100A6, S100A8, S100A9, S100B, S100Z, S1PR3, SAMD4A, SAMD9, SAMD9L, SAMSN1, SAP30, SASH1, SAT1, SATB1, SAV1, SCARB2, SCFD2, SCLT1, SCN1B, SDC2, SDC3, SDC4, SDE2, SDF2L1, SEC11C, SECTM1, SELENOK, SELENOM, SELENOP, SELENOW, SELL, SEMA4A, SEMA4D, SEMA6B, SERINC5, SERPINA1, SERPINB1, SERPINB2, SERPINB9, SERPINF1, SERPING1, SERTAD1, SERTAD2, SESN1, SESN2, SESN3, SETDB2, SFMBT2, SGK1, SGMS1, SH2B3, SH3BGRL3, SH3BP5, SHMT1, SHPRH, SHTN1, SIGLEC10, SIRAL2, SKIL, SLA, SLAMF8, SLC11A1, SLC12A5, SLC16A1, SLC16A10, SLC16A6, SLC16A7, SLC18B1, SLC1A3, SLC20A1, SLC25A19, SLC25A33, SLC25A36, SLC25A37, SLC25A45, SLC2A3, SLC2A6, SLC38A2, SLC39A10, SLC39A8, SLC3A2, SLC40A1, SLC43A3, SLC45A4, SLC46A3, SLC48A1, SLC4A7, SLC5A3, SLC7A5, SLC7A8, SLC9A9, SLCO2B1, SLFN11, SMAD2, SMAD7, SMAP2, SMARCD3, SMC2, SMC4, SMCHD1, SMPDL3A, SNAI1, SNRK, SNX10, SNX5, SNX6, SNX9, SOCS1, SOCS3, SOCS6, SOD2, SORBS3, SORL1, SOX4, SP110, SPACA6, SPAG9, SPATA13, SPATA6, SPATS2L, SPECC1, SPHK1, SPN, SPRED1, SPRY2, SPTAN1, SQSTM1, SRGAP1, SRGAP2, SRGAP3, SRGN, SRSF7, SSPN, SSR4, STAB1, STAMBP, STARD7, STAT1, STAT2, STAT3, STEAP4, STK10, STK17A, STMN1, STOM, STON2, STX11, STX2, STX4, STXBP2, SUCO, SULT1A1, SUPT5H, SVIL, SVIP, SYAP1, SYNE1, SYTL1, SYTL3, TACC1, TAF9, TAFA2, TAGAP, TAGLN2, TALDO1, TAMALIN, TAOK1, TAP1, TASL, TBC1D12, TBC1D14, TCAF1, TCEAL4, TCEAL8, TCEAL9, TCF4, TDP2, TENT5A, TESC, TET2, TFDP2, TFPI, TFRC, TGFBI, TGFBR1, TGFBR2, TGM2, THBD, THBS1, THRA, THUMPD1, TIAM1, TIFA, TIMP1, TIPARP, TIPE3, TKT, TLE4, TLR3, TLR4, TLR5, TLR6, TLR7, TMCC3, TMEM107, TMEM144, TMEM14C, TMEM154, TMEM158, TMEM170B, TMEM176A, TMEM176B, TMEM223, TMEM37, TMEM70, TMEM91, TMOD2, TMPO, TMSB4X, TMX4, TNF, TNFAIP2, TNFAIP6, TNFAIP8, TNFRSF12A, TNFRSF1B, TNFSF10, TNFSF12, TNFSF13B, TNFSF8, TNFSF9, TNRC6B, TNRC6C, TOB1, TOB2, TOR3A, TPCN1, TPD52, TPI1, TPM4, TPPP3, TPT1, TREM1, TREM2, TRIB1, TRIM25, TRIM33, TRIM47, TRIM8, TRMT6, TRPM2, TRPM4, TRPS1, TSC22D2, TSPAN33, TSPAN4, TSPO, TSPYL1, TSPYL2, TSTD1, TTC14, TTC19, TTC7A, TTC9C, TTYH3, TUBA1A, TUBA1B, TUBA1C, TUBA4A, TUBB, TUBB2A, TUBB6, TUT4, TUT7, TXN, TXNIP, TXNRD1, UAP1, UBC, UBE2G2, UBE2S, UBE3A, UBL3, UCP2, UGCG, ULK1, UPF2, UPK3A, UPP1, USP12, USP32, USP34, USP36, USP46, USP53, UTRN, VAMP5, VAT1, VAV3, VCAN, VCL, VDR, VEGFA, VEGFB, VIM, VMO1, VMP1, VNN1, VPS13A, VPS37B, VSIG4, VSIR, VSTM1, WARS1, WDFY2, WDR26, WDR45B, WHR1, WLS, WWC2, WWP1, XAF1, XBP1, XIAP, XPNPEP3, YBX3, YPEL2, YPEL5, YWHAH, ZBED11, ZBTB10, ZBTB16, ZBTB35, ZBTB43, ZC3H12A, ZC3H18, ZC3H4, ZC3H6, ZCRB1, ZDHHC1, ZDHHC21, ZEB2, ZFAND5, ZFC3H1, ZFHX3, ZFP36, ZFP36L1, ZFP36L2, ZFY, ZFYVE16, ZMYM2, ZMYND15, ZNF141, ZNF302, ZNF331, ZNF467, ZNF618, ZNF638, ZNF703, ZNF791, ZRSR2

Column: 42003_2022_4255_MOESM4_ESM.xlsx-Supplementary_Table_10-Supplementary_Table_10_Significant_genes_associated_with_the_second_node_of_trajectory_identified_by_BEAM_analysis
Caption: The publicly available datasets (GSE**1**)  Supplementary Data 1
Genes (1369): A2M, ABCA1, ABCA10, ABCA6, ABCA8, ABCA9, ABCC9, ABHD5, ABI3, ABI3BP, ABL2, ABLIM1, ACACB, ACADL, ACKR1, ACKR3, ACP5, ACSL1, ACTA2, ACTB, ACTG2, ACTN2, ADAM33, ADAM8, ADAMTS1, ADAMTS3, ADAMTS4, ADAMTS5, ADAMTS9, ADD3, ADGRB3, ADGRF5, ADGRL2, ADGRL4, ADH1B, ADIRF, ADM5, AEBP1, AFDN, AGRP, AGT, AHI1, AHNAK, AHNAK2, AIF1, AKAP12, AKAP6, AKAP9, AKR1C1, AKR1C2, AKR1C3, ALDH1A1, ALDH2, ALOX5AP, ALPK3, AMOTL2, ANGPT1, ANGPT2, ANK2, ANK3, ANKH, ANKRD22, ANKRD26, ANKRD36, ANKRD36B, ANKRD36C, ANPEP, ANTXR1, ANXA1, AOAH, AOC3, AOPEP, AP1S2, APBB2, APLNR, APOBEC3A, APOC1, APOD, APOE, APOL6, AQP1, AQP9, AR, AREG, ARHGAP29, ARHGAP5, ARHGEF10, ARID5B, ARL4C, ARL5B, ART4, ASAP2, ASAP3, ASPN, ASS1, ATF5, ATF6, ATOSA, ATP1B3, ATP2B1, ATP2B4, AVPI1, AXL, B2M, BACE2, BAG3, BAMBI, BASP1, BCAM, BCAT1, BCL2A1, BCL6, BCO2, BEX3, BGN, BHLHE41, BICC1, BIRC3, BLVRB, BMP2, BNIP3, BNIP3L, BRAF, BRCA2, BTG1, BTG2, C11orf96, C12orf57, C12orf75, C19orf38, C1QA, C1QB, C1QC, C1QTNF1, C1R, C1S, C1orf115, C1orf21, C2CD4B, C3, C3AR1, C7, CA2, CACHD1, CACNA1C, CACNB4, CADPS2, CALCRL, CALD1, CALHM6, CAPG, CARD16, CAV1, CAV2, CAVIN1, CAVIN2, CAVIN3, CBR3, CCDC102B, CCDC14, CCDC144A, CCDC3, CCDC68, CCDC80, CCL13, CCL14, CCL18, CCL19, CCL2, CCL20, CCL21, CCL23, CCL3, CCL3L1, CCL4, CCL4L2, CCL5, CCL7, CCL8, CCN1, CCN2, CCN5, CCND1, CCND2, CD109, CD14, CD163, CD2, CD200, CD27, CD320, CD34, CD36, CD48, CD52, CD55, CD59, CD63, CD69, CD74, CD79A, CD79B, CD81, CD82, CD9, CDA, CDC42BPA, CDC42EP3, CDC42EP5, CDH11, CDH13, CDH5, CDKN1A, CDKN1C, CDO1, CEMIP2, CEP112, CEP126, CEP290, CES1, CFD, CFH, CFI, CFP, CH25H, CHD1, CHI3L1, CHML, CHMP1B, CHPF, CLDN5, CLEC10A, CLEC12A, CLEC14A, CLEC2B, CLEC4E, CLEC5A, CLIC3, CLU, CMSS1, CNKSR3, CNN1, CNN3, CNTNAP3B, COBLL1, COL12A1, COL14A1, COL15A1, COL16A1, COL18A1, COL1A1, COL1A2, COL21A1, COL27A1, COL3A1, COL4A1, COL4A2, COL5A1, COL5A2, COL6A1, COL6A2, COL6A3, COL8A1, COQ7, CORO1A, COTL1, COX7A1, COXFA4L2, COXFA4L3, CP, CPA3, CPE, CPLANE1, CPLX1, CPVL, CPXM2, CREBRF, CRIM1, CRIP1, CRIP2, CRISPLD1, CRISPLD2, CRTAC1, CRYAB, CRYBG1, CSF1R, CSGALNACT1, CSPG4, CSRP2, CST3, CST6, CSTB, CTHRC1, CTSB, CTSC, CTSD, CTSK, CTSL, CTSS, CTTN, CTTNBP2, CWF19L2, CX3CL1, CX3CR1, CXCL1, CXCL10, CXCL11, CXCL12, CXCL13, CXCL14, CXCL2, CXCL3, CXCL5, CXCL8, CXCR4, CXXC5, CYBB, CYCS, CYGB, CYP27A1, CYSTM1, CYTIP, CYTL1, CYYR1, DAAM1, DAB2, DAB2IP, DACT1, DBN1, DCLK1, DCN, DDR2, DDX3Y, DEPP1, DERL3, DHRS9, DIP2C, DIPK2B, DKK3, DLC1, DMD, DMKN, DNAAF1, DNAJA1, DNAJB1, DNAJB4, DNASE1L3, DNM1, DOCK9, DOK5, DPT, DPYSL3, DSEL, DST, DSTN, DTNA, DUSP1, DUSP2, DUSP4, DUSP5, DUSP6, DYNC2H1, EBF1, EBI3, ECE1, ECHDC2, ECM2, ECRG4, ECSCR, EDIL3, EDN1, EEF1A1, EFEMP1, EFNA1, EFNB2, EGFR, EGR1, EIF4A3, ELL2, ELN, EMCN, EMILIN1, EMP1, EMP2, EMP3, ENAH, ENDOD1, ENO1, ENPP1, ENPP2, EPAS1, EPB41L2, EPHB4, EPHX1, EPN2, EPS8, EPSTI1, EREG, ERG, ERN1, ERO1A, ERRFI1, ESAM, ETS1, ETV1, EZR, F13A1, F2R, F3, FABP4, FABP5, FADS3, FAM107B, FAM110D, FAM13C, FAM162A, FAM167B, FAM184A, FAM20C, FAM43A, FAP, FARP1, FAT4, FBLIM1, FBLN1, FBLN2, FBLN5, FBN1, FBP1, FBXO32, FCER1A, FCGR1A, FCGR2A, FCGR2B, FCGR3A, FCN1, FERMT2, FEZ1, FFAR3, FGD2, FGF13, FGF2, FGF7, FGFR1, FGL2, FGR, FHL1, FILIP1, FILIP1L, FKBP11, FKBP5, FLNA, FLNB, FLT1, FMO2, FMOD, FN1, FN3K, FNBP1L, FOLR2, FOLR3, FOS, FOSB, FOXC1, FOXC2, FOXP1, FPR3, FRMD4A, FRY, FRZB, FSTL1, FSTL3, FTL, FXYD1, FZD4, G0S2, GADD45A, GALNT15, GAPDH, GAPT, GARNL3, GAS1, GAS6, GATA6, GBP1, GBP2, GBP4, GBP5, GCC2, GCH1, GCHFR, GEM, GGT5, GHR, GIMAP1, GIMAP4, GIMAP7, GJA1, GK, GLA, GLDN, GLIPR2, GLRX, GLS, GNG11, GNLY, GOLGA4, GOLGA8A, GOLGA8B, GOLGB1, GOLIM4, GPBAR1, GPC6, GPCPD1, GPNMB, GPR146, GPR155, GPR183, GPR42, GPRASP1, GPRC5C, GPX3, GRIA2, GSN, GTF2B, GTF2IRD2, GUCY1A1, GULP1, GZMA, GZMB, H1-4, H3-3B, H4C3, HAPLN3, HBEGF, HCAR2, HCAR3, HDAC9, HDGFL3, HEG1, HERPUD1, HES1, HES4, HEXIM1, HGF, HIF1A, HIVEP2, HLA-DMB, HLA-DOA, HLA-DPA1, HLA-DPB1, HLA-DQA1, HLA-DQA2, HLA-DQB1, HLA-DRA, HLA-DRB1, HLA-DRB5, HMCN1, HMGB3, HMOX1, HNRNPU, HOXB2, HOXD8, HPSE, HRH1, HS3ST1, HSP90AA1, HSP90B1, HSPA12A, HSPA1A, HSPA1B, HSPA5, HSPA6, HSPB1, HSPB8, HSPE1, HSPG2, HSPH1, HTR2B, HTRA1, HYAL2, IBSP, ICAM1, ID1, ID2, ID3, ID4, IDI1, IER2, IER3, IER5, IFI27, IFI30, IFI44L, IFI6, IFIT2, IFIT3, IFITM1, IFITM2, IFITM3, IFRD1, IGF1, IGFBP2, IGFBP3, IGFBP4, IGFBP5, IGFBP6, IGFBP7, IGLL5, IGSF6, IL10, IL18, IL1B, IL1R1, IL1R2, IL1RN, IL32, IL33, IL34, IL3RA, IL4I1, IL6, IL6ST, IL7R, ING2, INHBA, INMT, INSIG1, INTS6, INTU, IRAG1, IRAK3, IRF1, IRF4, IRF8, IRS2, ISG15, ISG20, ISLR, ITGA1, ITGA10, ITGA11, ITGA2, ITGA3, ITGA4, ITGA6, ITGA7, ITGA8, ITGAX, ITGB4, ITGB8, ITGBL1, ITIH5, ITM2A, ITM2B, ITM2C, ITPR2, ITPR3, JAG1, JAKMIP2, JAM2, JAM3, JAML, JCHAIN, JMJD1C, JMY, JSRP1, JUN, JUNB, KALRN, KANK1, KANK2, KANK3, KCNE1, KCNE4, KCNJ2, KCNMA1, KCNN3, KIF21A, KIRREL1, KLF2, KLF4, KLF6, KLF8, KLF9, KLHDC8B, KRT17, LAMA4, LAMA5, LAMC1, LARP6, LBH, LDB2, LDHA, LDLR, LDOC1, LEPR, LGALS1, LGALS2, LGALS3, LGALS3BP, LGI2, LGMN, LHFPL2, LHFPL6, LIFR, LILRA2, LIMA1, LIMCH1, LIMD2, LIPA, LMCD1, LMNA, LMO7, LMOD1, LOXL1, LPAR6, LPL, LPP, LRG1, LRIG3, LRP5, LRP6, LRRC1, LRRC17, LRRC32, LRRC4C, LRRCC1, LRRK2, LSP1, LST1, LTB, LTBP1, LTBP2, LTBP4, LTC4S, LUM, LYPD2, LYST, LYZ, MAFB, MAFF, MAGI1, MAGI3, MALL, MAP1A, MAP1B, MAP9, MAPK10, MAPK11, MARCO, MAT2A, MATN2, MCAM, MCC, MCEMP1, MDK, MDM2, ME1, MEF2C, MEGF6, MEIS1, MEIS2, MEOX2, MFAP4, MFAP5, MFGE8, MGLL, MGP, MGST1, MID1, MIF, MIS18BP1, MMP12, MMP16, MMP19, MMP2, MMP7, MMP9, MMRN1, MMRN2, MNDA, MNS1, MPDZ, MPEG1, MRC1, MRC2, MRNIP, MRPS6, MS4A4A, MS4A6A, MS4A7, MSR1, MSRB3, MSX1, MT1E, MT1F, MT1G, MT1H, MT1M, MT1X, MT2A, MTHFR, MTSS1, MTUS1, MXRA7, MXRA8, MYC, MYCT1, MYEF2, MYH10, MYH11, MYL9, MYLIP, MYLK, MYO1B, MYO1D, MYO9A, MYOCD, MZB1, NABP1, NAMPT, NAV1, NAV2, NBEA, NBL1, NCALD, NCF1, NCKAP1, NCOA7, NECTIN3, NEDD9, NEO1, NES, NET1, NEXN, NFATC2, NFIA, NFIB, NFIL3, NFIX, NFKBIA, NFKBIZ, NHERF2, NHS, NIBAN1, NINL, NKTR, NLRP3, NNMT, NOSTRIN, NOTCH3, NOVA1, NPDC1, NPIPB5, NPL, NPNT, NPR1, NPY1R, NR2F2, NR4A1, NRARP, NRIP3, NRN1, NRP1, NTRK2, NTRK3, NUAK1, NUCB2, NUPR1, OCIAD2, ODF2L, OFD1, OGN, OLFM1, OLFML1, OLFML3, OLR1, OMD, OPTN, OSM, OSMR, OTOA, OTUD1, OTUD7B, P2RY13, P2RY14, P4HA1, PAG1, PALLD, PALMD, PARD3B, PARP14, PARVA, PATJ, PBX1, PCDH7, PCDH9, PCOLCE, PCSK7, PDE3A, PDE4B, PDE4D, PDE5A, PDGFA, PDGFC, PDGFD, PDGFRA, PDGFRB, PDK4, PDLIM1, PDLIM3, PDLIM7, PECAM1, PELI1, PER3, PERP, PFKFB3, PFN2, PGAM1, PGF, PGK1, PHACTR1, PHC1, PHGDH, PHLDA1, PHLDB2, PI16, PID1, PIK3IP1, PIK3R1, PIK3R3, PIM1, PIM2, PKIB, PKM, PLA2G2A, PLA2G7, PLA2R1, PLAAT3, PLAAT4, PLAC8, PLAC9, PLAT, PLAUR, PLCG2, PLD3, PLEK, PLEKHA5, PLEKHH2, PLIN2, PLK2, PLN, PLP2, PLPP1, PLS3, PLSCR4, PLTP, PLVAP, PLXDC1, PMAIP1, PMEPA1, PMP22, PNISR, POSTN, POU2F2, PPA1, PPARG, PPBP, PPFIBP1, PPIC, PPIF, PPM1K, PPP1R12B, PPP1R14A, PPP1R14B, PPP1R15A, PRDM1, PRDM16, PRDM6, PRELP, PRKG1, PRRT2, PRRX1, PRSS23, PRUNE2, PRXL2A, PSMB9, PSME2, PSTPIP2, PTGDS, PTGER2, PTGER3, PTGER4, PTGIS, PTGS2, PTMS, PTP4A3, PTPN14, PTPRB, PTPRG, PXDN, RAB11FIP1, RAB13, RAB30, RAB42, RAB7B, RALA, RALGAPA1, RAMP1, RAMP2, RAMP3, RAPGEF3, RAPGEF5, RARRES1, RARRES2, RASD1, RASIP1, RASL11A, RASSF4, RASSF9, RBBP6, RBMS3, RBP1, RBP7, RBPMS, RCAN1, RCAN2, RETN, RFLNB, RGCC, RGS1, RGS16, RGS18, RGS2, RGS4, RGS5, RHBDF1, RHOB, RHOBTB3, RHOC, RHOH, RHOJ, RHOU, RIPOR2, RIPOR3, RNASE1, RND1, RNF144B, RNF180, RNF213, RNPC3, ROBO1, ROBO4, ROR1, RORA, RRAD, RSAD2, RSRP1, RUNX1T1, S100A10, S100A11, S100A12, S100A13, S100A16, S100A4, S100A6, S100A8, S100A9, S100B, S100P, SAMD4A, SAMD9L, SAMSN1, SAP30, SASH1, SAT1, SAV1, SCARA3, SCARA5, SCD, SCN1B, SDC1, SDC2, SDC3, SDF2L1, SDS, SEC11C, SELE, SELENBP1, SELENOK, SELENOM, SELENOP, SELL, SEMA3B, SEMA6D, SEPHS2, SERPINA1, SERPINB2, SERPINE1, SERPINE2, SERPINF1, SERPING1, SERPINH1, SERPINI1, SESN1, SESN3, SETBP1, SFRP1, SFRP2, SFRP4, SGCA, SGCE, SGCG, SGIP1, SGK1, SH2D4A, SH3BGRL3, SH3D19, SH3PXD2A, SHC2, SIGLEC1, SIGLEC10, SLA, SLAMF7, SLAMF8, SLAMF9, SLC11A1, SLC14A1, SLC16A10, SLC16A6, SLC20A1, SLC22A17, SLC2A5, SLC37A3, SLC38A1, SLC38A2, SLC39A8, SLC40A1, SLC43A2, SLC7A2, SLCO2A1, SLFN11, SLIT2, SLIT3, SLPI, SMAD9, SMCHD1, SMOC2, SMPDL3A, SNAI1, SNAPC1, SNCAIP, SNCG, SNED1, SNTB2, SOBP, SOCS1, SOCS2, SOCS3, SOD2, SOD3, SORBS1, SORBS2, SOX18, SOX4, SOX5, SOX6, SPARC, SPARCL1, SPATS2L, SPEG, SPIC, SPINK1, SPN, SPNS2, SPOCD1, SPP1, SPRY1, SPTBN1, SRGAP1, SRGAP3, SRGN, SRPX, SRSF7, SSPN, SSR4, STARD13, STARD9, STAT1, STC1, STEAP2, STEAP4, STMN1, STOX2, STX11, STXBP2, SUGCT, SULF1, SULT1C4, SUSD5, SVIL, SYNE1, SYNE2, SYNM, SYNPO, SYNPO2, TAF9, TAGAP, TAGLN, TAMALIN, TANC1, TASL, TBX2, TCEAL2, TCEAL3, TCF4, TCF7L1, TCF7L2, TCIM, TDP2, TDRP, TEAD1, TEK, TENT5A, TENT5C, TESC, TET1, TFDP2, TFPI, TFRC, TGFB1I1, TGFBI, TGFBR3, TGM2, THBD, THBS1, THBS2, THY1, TIE1, TIFA, TIMP1, TIMP3, TINAGL1, TIPARP, TIPE3, TJP1, TKT, TLCD4, TLE4, TM4SF1, TM4SF18, TMEM150C, TMEM154, TMEM158, TMEM176B, TMEM204, TMEM37, TMEM47, TMEM70, TMEM88, TMEM8B, TMEM98, TMOD1, TMSB10, TMSB4X, TMTC1, TNC, TNF, TNFAIP2, TNFAIP3, TNFRSF11B, TNFRSF17, TNFRSF1B, TNFSF10, TNNT1, TNRC6A, TNRC6C, TNS1, TNS2, TNXB, TOR3A, TPD52L1, TPI1, TPM1, TPM2, TPSAB1, TPT1, TRA2B, TREM1, TREM2, TRIB1, TRIM56, TRMT6, TRMT9B, TSC22D1, TSC22D3, TSHZ2, TSPAN4, TSPAN7, TSPYL2, TTLL7, TTN, TUBA1B, TUBA1C, TUT4, TWIST1, TXN, TXNIP, UACA, UAP1, UGCG, UPP1, USP51, USP53, UTRN, VAMP5, VASN, VAT1, VCAM1, VCAN, VCL, VEGFA, VGLL3, VIM, VMO1, VMP1, VNN2, VSIG4, VSIR, VSTM1, VWA1, VWF, WARS1, WSB1, WTIP, WWTR1, XAF1, XBP1, YAP1, YES1, YLPM1, YPEL2, YPEL5, ZBTB10, ZBTB16, ZBTB20, ZC3HAV1, ZEB1, ZFAND5, ZFHX4, ZFP36, ZFP36L2, ZFPM2, ZFYVE16, ZKSCAN1, ZMAT1, ZMAT3, ZNF292, ZNF331, ZNF37A, ZNF385D, ZNF397, ZNF462, ZNF521, ZNF703, ZNF704, ZNF793, ZNF827
